Source: Rummagene, which extracts columns of genes from supplementary tables. Genes are given as human symbols even where the study used another organism, and not in the table's order.

Genes (2123): A1BG A2M AADAC ABCA13 ABCC1 ABCC10 ABCD3 ABHD14B ABI1 ABI3 ABI3BP ABRACL ACAA1 ACAA2 ACAD9 ACADM ACADVL ACAT1 ACE ACLY ACO1 ACO2 ACOT9 ACP1 ACP2 ACP3 ACSL1 ACSL4 ACTBL2 ACTN1 ACTN4 ACTR1A ACTR2 ACTR3 ADAM10 ADAM15 ADAM17 ADAMDEC1 ADAMTS2 ADCY3 ADCY7 ADD1 ADD2 ADD3 ADGRD1 ADH1C ADH5 ADIPOQ ADIRF ADPGK AEBP1 AFG3L2 AFM AGAP2 AGK AGPS AGRN AGT AGTRAP AHCY AHCYL1 AHNAK AHSA1 AHSG AIDA AIMP2 AK1 AK2 AK3 AK4 AKAP12 AKAP13 AKR1A1 AKR1C3 AKR7A2 AKT1 AKT2 ALAS1 ALB ALCAM ALDH16A1 ALDH18A1 ALDH1A1 ALDH1A2 ALDH1A3 ALDH1B1 ALDH1L2 ALDH2 ALDH3B1 ALDH5A1 ALDH6A1 ALDOA ALDOC ALG2 ALOX15 ALOX5 ALOX5AP ALPI ALPL AMBP ANG ANGPTL2 ANKFY1 ANKH ANKS6 ANO6 ANP32A ANP32E ANPEP ANTXR1 ANTXR2 ANXA1 ANXA11 ANXA13 ANXA3 ANXA4 ANXA5 ANXA6 ANXA7 AOC3 AP1B1 AP2A1 AP2A2 AP2B1 AP2M1 AP2S1 AP3B1 AP3S1 APBB1IP APCS APEH APMAP APOA1 APOA2 APOA4 APOB APOC1 APOC3 APOC4 APOD APOE APOF APOH APOL1 APOL2 APOM APPL1 APPL2 APRT AQP1 ARAP1 ARCN1 ARF4 ARF6 ARHGAP1 ARHGAP11A ARHGAP18 ARHGAP45 ARHGDIA ARHGDIB ARHGEF1 ARHGEF2 ARL1 ARL3 ARL6IP5 ARL8B ARPC1B ARPC2 ARPC3 ARPC5 ARPC5L ARRB1 ASGR2 ASPH ASPN ASS1 ATAD3A ATE1 ATIC ATL2 ATL3 ATP11A ATP13A1 ATP1A1 ATP1B1 ATP1B3 ATP2A2 ATP2B1 ATP2B4 ATP5F1A ATP5F1B ATP5F1C ATP5F1D ATP5ME ATP5MG ATP5MK ATP5PB ATP5PD ATP5PF ATP5PO ATP6AP1 ATP6AP2 ATP6V0A1 ATP6V0C ATP6V0D1 ATP6V1A ATP6V1B2 AZGP1 AZU1 B2M B4GALT1 BABAM1 BAG2 BAIAP2 BANF1 BASP1 BCAP31 BCHE BCKDK BCS1L BGLAP BGN BIRC6 BLMH BLVRA BLVRB BMP1 BMPR2 BPIFA1 BPIFB1 BPNT2 BRI3BP BRK1 BSG BST1 BST2 BTF3 BTN2A1 BZW1 C16orf46 C19orf38 C1QA C1QB C1QBP C1QC C1QTNF5 C1R C1RL C1S C2 C3 C3AR1 C4A C4B C4BPA C4BPB C5 C5AR1 C5orf15 C6 C6orf120 C7 C8A C8B C8G C9 CA12 CA9 CAB39 CACNA2D1 CAD CADM3 CALB2 CALD1 CALML5 CALR CALU CAMP CAND1 CANX CAP1 CAPG CAPN1 CAPN2 CAPN5 CAPNS1 CAPRIN1 CAPZA1 CAPZA2 CAPZB CARF CASK CASP14 CASP3 CAT CAV1 CAV2 CAVIN1 CAVIN2 CBR1 CBR3 CCDC160 CCDC47 CCL21 CCM2 CCNY CCNYL1 CCR1 CCR2 CCT2 CCT3 CCT4 CCT5 CCT6A CCT7 CCT8 CD109 CD14 CD151 CD163 CD1C CD200 CD276 CD300A CD34 CD38 CD3E CD44 CD46 CD47 CD48 CD53 CD58 CD5L CD63 CD68 CD74 CD81 CD82 CD84 CD9 CD99 CDC42 CDC42BPB CDC50A CDCP1 CDH11 CDH13 CDH2 CDIPT CDK17 CDO1 CDSN CEACAM8 CEMIP2 CENPE CERS2 CES1 CETP CFAP36 CFB CFD CFH CFHR1 CFHR2 CFI CFL1 CFP CGREF1 CHCHD3 CHERP CHGA CHGB CHMP4B CHMP6 CHP1 CHRDL1 CIB1 CILP CIRSR CISD1 CISD2 CIT CKAP4 CKB CLC CLDN1 CLDND1 CLEC11A CLEC3B CLIC1 CLIC3 CLIC4 CLIC5 CLMP CLNS1A CLPTM1 CLPTM1L CLTA CLTC CLU CMPK1 CNDP2 CNIH4 CNN2 CNN3 CNOT12 CNP CNPY2 COCH COL12A1 COL14A1 COL15A1 COL18A1 COL1A1 COL1A2 COL2A1 COL3A1 COL4A2 COL5A1 COL5A2 COL6A1 COL6A2 COL6A3 COL6A6 COLEC11 COLEC12 COLGALT1 COMMD9 COMP COMT COPA COPB1 COPB2 COPE COPG1 COPS2 COPS4 CORO1A CORO1B CORO1C COTL1 COX20 COX4I1 COX5A COX5B COX7A2 CP CPB2 CPD CPE CPM CPN1 CPN2 CPNE1 CPNE2 CPNE3 CPS1 CPT1A CPT2 CPXM1 CPZ CRABP2 CRB2 CREG1 CRIP1 CRIP2 CRKL CRP CRTAP CRYAB CRYZ CS CSDE1 CSE1L CSGALNACT2 CSPG4 CSRP1 CST3 CST6 CSTA CSTB CTHRC1 CTNNA1 CTNNA2 CTNNB1 CTNND1 CTSB CTSC CTSD CTSG CUL3 CUL5 CUX1 CXADR CXCL12 CYB561D2 CYB5B CYB5R3 CYBA CYBB CYBRD1 CYC1 CYCS CYFIP1 CYFIP2 CYP27A1 CYRIA CYRIB DAD1 DAG1 DAGLB DAP3 DARS1 DBI DBN1 DBNL DCBLD2 DCD DCLK1 DCN DCTN1 DCTN2 DCTN3 DDAH2 DDB1 DDOST DDX1 DDX17 DDX27 DDX39A DDX3X DDX50 DECR1 DEGS1 DENND5A DERL1 DERL2 DES DGCR2 DHODH DHRS3 DHRS4 DHRS7 DHX9 DIAPH1 DIAPH3 DLAT DLD DLG1 DLGAP4 DLST DMBT1 DMD DMKN DNAJA1 DNAJA2 DNAJB11 DNAJC13 DNAJC5 DNASE1L1 DNM2 DNPH1 DOCK1 DOCK10 DOCK11 DOCK2 DOCK7 DPF2 DPM1 DPM3 DPP4 DPYSL2 DPYSL3 DRC1 DSC1 DSC2 DSC3 DSG1 DSG2 DSP DSTN DUSP2 DYNC1H1 DYNC1LI1 DYNC1LI2 DYNC2H1 EBP ECE1 ECH1 ECHS1 ECM1 ECM2 EDIL3 EEF1B2 EEF1D EEF1G EEF2 EFEMP1 EFNB1 EFR3A EFTUD2 EGFR EHD1 EHD2 EHD3 EHD4 EIF3A EIF3B EIF3F EIF3J EIF3L EIF3M EIF4G2 ELAPOR2 ELMO1 ELMO2 ELMOD2 ELOC ELOVL5 EMB EMC1 EMC10 EMC7 EMC8 EMILIN1 EMILIN2 ENAH ENDOD1 ENG ENO1 ENO3 ENPP1 ENTPD1 EPB41 EPB41L1 EPB41L2 EPB41L3 EPHB2 EPHB6 EPHX1 EPPK1 EPRS1 EPS8 EPS8L1 EPX ERAP1 ERBB2 ERBIN ERGIC1 ERGIC2 ERICH5 ERLEC1 ERLIN2 ERMAP ERMP1 ERO1A ERP29 ERP44 ESD ESYT1 ESYT2 ETFA ETFB EVI2B EWSR1 EXOC2 EXOC3 EXOC4 EZR F10 F11 F11R F12 F13A1 F13B F2 F5 F7 F9 FABP3 FABP5 FAF2 FAM149B1 FAM162A FAM184A FAM234A FAM3C FAP FAS FASN FASTKD4 FAT1 FBLN1 FBLN2 FBN1 FBP1 FBXO17 FBXO2 FCER1G FCGBP FCGR2A FCGR2B FCGR3A FCGRT FCN1 FCN2 FCN3 FERMT2 FERMT3 FGA FGB FGG FGL2 FH FHL1 FIBIN FIBP FKBP10 FKBP11 FKBP14 FKBP15 FLG FLG2 FLII FLNA FLNB FLNC FLOT1 FLOT2 FLRT2 FMNL1 FN1 FN3KRP FNDC3B FOLR2 FPR1 FRAS1 FRRS1 FSCN1 FTH1 FTL FYB1 FYN FZD1 G3BP1 G6PD GAK GALK1 GALNT13 GALNT2 GANAB GAP43 GAPDH GART GAS6 GAS7 GATD3 GBE1 GBF1 GC GCA GCG GCN1 GDI2 GFM2 GFPT1 GFPT2 GGCT GGT5 GHITM GHRL GIMAP1 GIPC2 GJA1 GLG1 GLIPR1 GLIPR2 GLO1 GLS GLUL GM2A GMPPA GNA11 GNA13 GNAI2 GNAI3 GNAQ GNAS GNB1 GNB2 GNB4 GNG11 GNG12 GNG2 GNG5 GNPTG GOLIM4 GOLM1 GOLM2 GOLT1B GOT1 GOT2 GP1BB GPC1 GPC4 GPC6 GPD2 GPI GPLD1 GPM6A GPRC5A GPRC5B GPX1 GPX3 GPX4 GPX8 GRB2 GRHPR GRPEL1 GSDME GSK3B GSN GSR GSTK1 GSTM3 GSTO1 GSTP1 GSTT1 GUCA2A GUCA2B GYS1 H1-5 H3C1 H3C15 H4C1 H6PD HABP2 HACL2 HADH HADHA HADHB HAS1 HBA1 HBA2 HBB HBD HBG1 HBG2 HBZ HCK HDAC1 HDAC5 HDLBP HEBP1 HECTD4 HEG1 HEPH HERC4 HES5 HEXB HGFAC HIBADH HIBCH HLA-A HLA-B HLA-C HLA-DMA HLA-DMB HLA-DPA1 HLA-DPB1 HLA-DQA1 HLA-DQB1 HLA-DRA HLA-DRB1 HLA-DRB3 HLA-DRB4 HLA-F HM13 HMCN1 HMCN2 HMGB2 HMGCL HMOX2 HNRNPA2B1 HNRNPA3 HNRNPK HNRNPM HNRNPR HNRNPU HP HPCAL1 HPR HPRT1 HPX HRG HRNR HS2ST1 HSD17B10 HSD17B11 HSD17B12 HSD17B4 HSDL2 HSP90AA1 HSP90AB1 HSP90B1 HSPA2 HSPA4 HSPA5 HSPA8 HSPA9 HSPB1 HSPB6 HSPD1 HSPG2 HSPH1 HTRA1 HTRA3 HUWE1 HVCN1 HYCC1 HYOU1 IARS1 IARS2 ICAM1 ICAM3 IDH1 IDH2 IDH3A IDH3B IDH3G IER3IP1 IFI16 IFIT1 IFITM3 IFNGR1 IFT172 IFT22 IFT46 IFT57 IFT74 IFT80 IFT88 IGF2BP1 IGF2R IGFALS IGFBP2 IGFBP3 IGFBP5 IGFBP6 IGFBP7 IGL IGSF8 IKBIP IL13RA1 IL2RG IL6ST ILK IMMT IMPDH2 INF2 IPO5 IPO7 IQGAP1 IQGAP2 ISG15 ISLR ISOC2 IST1 ITCH ITFG1 ITGA1 ITGA2 ITGA2B ITGA3 ITGA5 ITGA6 ITGA8 ITGAL ITGAM ITGAV ITGAX ITGB1 ITGB2 ITGB3 ITGB5 ITIH1 ITIH2 ITIH3 ITIH4 ITIH5 ITLN1 ITM2B ITM2C JADE2 JAK1 JAM3 JUP KANK2 KASH5 KATNA1 KATNAL2 KCNAB2 KCNH2 KCTD12 KDELR3 KDM2B KEL KHDRBS1 KIAA2013 KIDINS220 KIF14 KIF23 KIF5B KIRREL1 KLC1 KLKB1 KNG1 KPNA4 KPNB1 KRAS KRT1 KRT10 KRT14 KRT16 KRT17 KRT18 KRT19 KRT2 KRT25 KRT27 KRT31 KRT33B KRT36 KRT4 KRT5 KRT6A KRT6B KRT6C KRT7 KRT76 KRT77 KRT78 KRT8 KRT82 KRT85 KRT9 KRTDAP L1CAM LACRT LACTB LAIR1 LAMA4 LAMA5 LAMB1 LAMB2 LAMC1 LAMP1 LAMP2 LAMTOR1 LAMTOR5 LAP3 LARS1 LASP1 LBP LBR LCAT LCN2 LCP1 LDHA LDHB LDLR LECT2 LEMD2 LGALS1 LGALS3 LGALS3BP LGALS7 LGALS9 LGALSL LHFPL2 LILRA6 LILRB1 LILRB2 LIMA1 LIMS1 LLGL1 LMAN1 LMAN2 LMF2 LMNA LMNB1 LNPEP LOC102724971 LONP1 LOXL2 LOXL3 LPA LPCAT2 LPL LPP LRG1 LRP1 LRP10 LRPAP1 LRPPRC LRRC17 LRRC25 LRRC59 LRRC8A LRRFIP1 LRRN4 LSAMP LSP1 LTA4H LTBP1 LTF LUM LXN LY75 LYN LYSMD3 LYZ M6PR MAGT1 MAMDC2 MAN1A1 MAN1B1 MANF MAOB MAP1S MAP4 MAPK1 MARCKS MARCKSL1 MARVELD1 MASP1 MASP2 MATN2 MATR3 MB MBL2 MBOAT7 MCEMP1 MCFD2 MCTP1 MCU MDH1 MDH2 ME2 MEAK7 MELK MELTF MEP1A MESD MFAP4 MFGE8 MGAT1 MGAT2 MGP MGST1 MGST3 MIF MLEC MMP14 MMP19 MMP2 MMS19 MNDA MOB1B MOGS MOXD1 MPDU1 MPO MPP1 MPZL1 MRAS MRC1 MRC2 MRGPRF MRPS35 MSLN MSMO1 MSN MSR1 MSRA MT-ATP6 MT-CO1 MT-CO2 MT-CYB MT-ND4 MT-ND5 MTCH2 MTDH MTHFD1 MTPN MTX2 MUC1 MUC16 MUC19 MVP MX1 MXRA5 MYADM MYBBP1A MYH10 MYH11 MYH14 MYH9 MYL4 MYL6 MYL9 MYLK MYO18A MYO1B MYO1C MYO1D MYO1E MYO1F MYO1G MYO5A MYO9B MYOF MYOM1 MYRF N4BP3 NACA NACA2 NAGK NAMPT NANS NAP1L1 NAPA NBAS NCAM1 NCEH1 NCKAP1 NCKAP1L NCLN NCSTN NDC80 NDFIP1 NDFIP2 NDRG1 NDRG3 NDUFA10 NDUFA13 NDUFA2 NDUFA5 NDUFA8 NDUFAF4 NDUFB10 NDUFB11 NDUFB4 NDUFB8 NDUFB9 NDUFC1 NDUFS1 NDUFS2 NDUFS3 NDUFS4 NDUFS5 NDUFS8 NDUFV1 NECTIN2 NEO1 NES NFKB2 NFS1 NHERF1 NIBAN1 NIBAN2 NID1 NID2 NINJ1 NIPSNAP3A NMU NNMT NNT NOP56 NOP58 NOTCH2 NPEPPS NPM1 NRDC NRP1 NRP2 NRSN2 NSDHL NSF NT5E NTHL1 NUCB1 NUCLEOLIN NUMA1 NUMB NUP107 NUP155 NUP188 NUP205 NUP210 NUP214 NUP85 NUTF2 OAF OAS2 OAS3 OAT OGDH OGN OLFML1 OLFML3 ORM1 ORM2 OSBPL8 OSTF1 OTUB1 OXCT1 P3H1 P4HA1 P4HA2 P4HB PACS1 PACSIN2 PACSIN3 PAFAH1B1 PAFAH1B2 PAICS PALM PAMR1 PANX1 PAPPA PAPSS2 PARK7 PARP4 PARVA PARVB PBXIP1 PC PCBP1 PCBP2 PCK2 PCMT1 PCOLCE PCOLCE2 PCSK1N PCYOX1 PDCD10 PDCD6 PDCD6IP PDE4D PDE4DIP PDGFA PDGFD PDGFRB PDHA1 PDHB PDIA3 PDIA4 PDIA6 PDLIM1 PDLIM3 PDPN PEA15 PEBP1 PEBP4 PECAM1 PEF1 PELP1 PENK PEPD PERP PEX11B PFDN5 PFKL PFKP PFN1 PFN2 PGAM1 PGD PGK1 PGLS PGLYRP1 PGLYRP2 PGM1 PGM3 PGRMC1 PGRMC2 PHB1 PHB2 PHGDH PHLDA1 PHLDA2 PI16 PI4K2A PI4KA PIGK PIGR PIGT PIK3CG PIP PIP4K2A PIP4K2B PIP4P2 PIP5K1A PIP5K1C PITPNA PITPNB PKHD1L1 PKM PKN1 PKP1 PLA2G4A PLAT PLCB3 PLCD1 PLD3 PLEC PLEK PLEKHO2 PLG PLIN3 PLOD1 PLOD2 PLOD3 PLP2 PLPP1 PLPPR3 PLS3 PLSCR4 PLTP PLXDC2 PLXNA1 PLXNA2 PLXNA4 PLXNB1 PLXNB2 PML PMPCA PNPLA6 PODXL PON1 PON2 POR POSTN PPA1 PPA2 PPBP PPFIBP1 PPIA PPIB PPIE PPIF PPP1CA PPP1CB PPP1CC PPP1R12A PPP1R7 PPP2R1A PRAF2 PRAP1 PRDX1 PRDX2 PRDX3 PRDX4 PRDX5 PRDX6 PREB PRELP PREX1 PRG2 PRG3 PRG4 PRH1 PRKACB PRKAR1A PRKAR2A PRKCB PRKCSH PRKDC PRNP PROC PROCR PROS1 PROZ PRPF8 PRPS2 PRSS3 PSAP PSEN1 PSMA1 PSMA2 PSMA3 PSMA5 PSMA6 PSMB1 PSMB2 PSMB4 PSMB9 PSMC1 PSMC3 PSMC4 PSMC5 PSMC6 PSMD10 PSMD11 PSMD13 PSMD14 PSMD2 PSMD3 PSMD5 PSMD6 PSMD7 PSME1 PSME2 PTBP1 PTDSS1 PTGDS PTGES3 PTGFRN PTGIS PTGS1 PTK7 PTP4A1 PTPN11 PTPRA PTPRC PTPRE PTPRF PTPRJ PTRH2 PURB PVR PXDN PYGB PYGL PZP QSOX1 RAB10 RAB12 RAB13 RAB14 RAB18 RAB1A RAB21 RAB23 RAB27A RAB27B RAB31 RAB32 RAB35 RAB5B RAB5C RAB6B RAB7A RAB8A RAB8B RAB9A RAC1 RACGAP1 RACK1 RAI14 RALA RALB RAN RANBP1 RAP1A RAP1B RAP1GDS1 RAP2B RAP2C RAPH1 RARRES1 RARRES2 RARS1 RASA3 RBM14 RBP1 RBP4 RCN1 RCN3 RDH11 RDX RECQL REEP5 RELA RER1 RETN RETREG2 RETSAT RFTN1 RGS19 RGS6 RHOG RHOT2 RIC8A RIDA RIT1 RNASE1 RNASE2 RNASE3 RNASE4 RNF130 RNF213 RNH1 RNPEP RO60 ROCK1 ROCK2 ROR1 ROR2 RP2 RPL10A RPL11 RPL12 RPL13 RPL14 RPL15 RPL18 RPL18A RPL19 RPL21 RPL24 RPL27A RPL28 RPL3 RPL35A RPL37A RPL4 RPL5 RPL6 RPL7 RPL7A RPL9 RPLP1 RPLP2 RPN1 RPN2 RPS11 RPS13 RPS14 RPS15A RPS16 RPS17 RPS18 RPS2 RPS20 RPS29 RPS3 RPS3A RPS4X RPS6 RPS8 RPS9 RPSA RRAS RRAS2 RRBP1 RSU1 RTCB RTN3 RTN4 RTRAF RUSF1 RUVBL1 RUVBL2 S100A10 S100A11 S100A12 S100A13 S100A14 S100A16 S100A4 S100A6 S100A7 S100A8 S100A9 S100P SAA1 SAA2 SACM1L SAMHD1 SAMM50 SBSN SCAMP2 SCAMP3 SCAMP4 SCARB1 SCARB2 SCP2 SCRN1 SDC2 SDCBP SDF2 SDF2L1 SDF4 SDHA SDHB SDHC SEC11A SEC22B SEC23A SEC24B SEC24C SEC31A SEC61A1 SEC61G SEC63 SECTM1 SEH1L SEL1L SELENBP1 SELENOP SELENOT SERINC1 SERPINA1 SERPINA10 SERPINA3 SERPINA4 SERPINA5 SERPINA6 SERPINA7 SERPINB1 SERPINB12 SERPINB13 SERPINB3 SERPINB6 SERPINB9 SERPINC1 SERPIND1 SERPINE1 SERPINF1 SERPINF2 SERPING1 SERPINH1 SF3B1 SFN SFRP1 SFXN1 SFXN3 SGPL1 SH2D4A SH3BGRL SH3BGRL3 SH3BP4 SH3GLB1 SH3GLB2 SHBG SHMT2 SIGLEC1 SIGLEC7 SIGLEC9 SIRPA SIRPB1 SKP1 SLC12A2 SLC12A4 SLC12A7 SLC16A1 SLC16A3 SLC1A4 SLC1A5 SLC20A1 SLC25A1 SLC25A11 SLC25A24 SLC25A3 SLC25A5 SLC25A6 SLC28A3 SLC29A1 SLC2A1 SLC30A1 SLC30A7 SLC31A1 SLC34A2 SLC35F2 SLC38A2 SLC38A5 SLC39A10 SLC39A14 SLC39A6 SLC39A7 SLC3A2 SLC43A2 SLC43A3 SLC44A1 SLC44A2 SLC44A4 SLC4A1 SLC4A2 SLC4A4 SLC4A7 SLC71A2 SLC75A1 SLC7A1 SLC7A6 SLC7A8 SLC8A1 SLC9A1 SLC9A6 SLIRP SLIT2 SLIT3 SLK SMC2 SMPD3 SMPDL3B SNAP23 SNAP29 SND1 SNRPD1 SNRPD2 SNRPF SNTB2 SNX2 SNX6 SNX8 SNX9 SOAT1 SOD1 SOD2 SOD3 SORBS1 SPARC SPARCL1 SPCS1 SPCS2 SPCS3 SPG7 SPNS1 SPON1 SPP1 SPP2 SPTAN1 SPTB SPTBN1 SPTLC1 SQOR SQSTM1 SRC SRI SRPRB SRRM1 SRSF1 SRSF3 SSBP1 SSC5D SSR1 SSR4 STAB1 STARD5 STAT1 STAT2 STAT3 STAT6 STEAP1 STEAP3 STIP1 STK10 STK4 STOM STRA6 STRAP STT3A STT3B STX11 STX12 STX2 STX4 STX6 STX7 STXBP1 STXBP2 STXBP3 STXBP4 STXBP5 SUB1 SUCLA2 SUCLG1 SUCLG2 SUGT1 SULF2 SULT1A4 SULT2B1 SUMF2 SUN1 SUN2 SURF4 SYK SYNCRIP SYNE2 SYNE3 SYNGR2 SYPL1 TAGLN TAGLN2 TAOK3 TAP1 TAP2 TAPBP TARDBP TBC1D10B TBC1D31 TBCD TBXAS1 TCIRG1 TCP1 TECR TF TFR2 TFRC TGFB1I1 TGFBI TGM1 TGM2 TGM3 TGOLN2 THBS1 THBS2 THBS3 THBS4 THEMIS2 THY1 TIMM44 TIMM50 TIMP1 TIMP2 TINAGL1 TKT TLN1 TLR2 TLR8 TM4SF1 TM9SF2 TM9SF3 TM9SF4 TMBIM1 TMC6 TMCO1 TMED10 TMED2 TMED3 TMED4 TMED5 TMED9 TMEM109 TMEM165 TMEM167A TMEM205 TMEM214 TMEM33 TMEM43 TMEM59 TMEM9 TMOD3 TMSB10 TMSB4X TMT1A TMX1 TMX3 TMX4 TNC TNFAIP2 TNFRSF10A TNFRSF10B TNFSF4 TNN TNPO1 TNPO2 TNS1 TNXB TOLLIP TOM1 TOMM22 TOMM40 TOMM70 TOR1A TOR1AIP1 TOR1B TOR4A TP53I3 TPBG TPI1 TPM4 TPP1 TPR TPT1 TRA2B TRAM1 TRAP1 TREM1 TRHDE TRIM23 TRIM25 TRIM28 TRIM33 TRIO TRIP10 TRIP12 TRIP13 TRPM4 TRPV2 TSG101 TSKU TSN TSPAN14 TSPAN4 TSPAN7 TSPAN9 TSPO TST TTN TTR TUBA1A TUBA1B TUBA4A TUBAL3 TUBB TUBB1 TUBB3 TUBB4A TUBB4B TUBB6 TUBGCP2 TUFM TWF2 TXLNA TXN TXNDC12 TXNDC5 TXNL1 TYMP TYRO3 U2AF1 UAP1 UBA1 UBE2L3 UBE2N UBTD1 UBXN6 UCHL1 UCHL3 UFSP2 UGDH UGGT1 UGP2 UNC45A UNC93B1 UPF1 UPK1B UPK3B UQCR10 UQCRB UQCRC1 UQCRC2 USO1 USP5 USP9X VAMP4 VAMP5 VAMP7 VAMP8 VAPA VASN VASP VAT1 VAV1 VCAM1 VCAN VCL VCP VDAC1 VDAC2 VDAC3 VGF VIM VKORC1L1 VMP1 VNN1 VNN2 VPS13A VPS26A VPS28 VPS29 VPS35 VSIG4 VSIR VTA1 VTN VWA1 VWF WARS1 WAS WASF2 WASHC5 WDR1 WDR3 WDR35 WLS WNK1 XPNPEP2 XPO1 XPR1 XRCC5 XRCC6 YARS2 YBX1 YES1 YKT6 YWHAB YWHAE YWHAG YWHAH YWHAQ YWHAZ ZC3HAV1 ZG16B ZMPSTE24 ZSWIM9 ZW10 ZYX ZZEF1
Column: 41598_2021_324_MOESM2_ESM.xlsx-Supplemental_Table_1-Unnamed_2
Caption: To distinguish between modules, an arbitrary color was chosen for each module (Supplemental Table **S1**)  Supplementary Information 2

Genes (56): ABI3BP ADD3 AIDA ANXA13 ARPC5 ATE1 ATIC BZW1 CAP1 CENPE CHMP4B COL5A2 CSE1L CTHRC1 DAD1 ERGIC2 ESD FCGR2A FCGRT FCN2 FIBP FLOT2 GNAS GOLM2 GSR GSTO1 KATNA1 KRAS LRRC17 MOB1B MPDU1 MRC1 NPEPPS PAK2 PI4K2A PPP1CC PRDX5 PRG4 PTP4A1 PTPRE RAB5B RPS4X SPARC SPCS2 SPTBN1 STAB1 SUB1 SULT1A4 TIMP1 TRIP12 TSPAN14 TXNDC12 TXNDC5 UCHL1 VPS13A WNK1
Column: 41598_2021_Article_324.nxml--Gene_names
Caption: To distinguish between modules, an arbitrary color was chosen for each module (Supplemental Table S**1**)  List of all highlighted proteinsANXA13FCN2VPS13AIGLV4-69CENPEGSTO1RAB5BKRASUCHL1PRG4ADD3MOB1BCTHRC1PRDX5ATICSPTBN1CSE1LSPARCCOL5A2GSRESDFCGRTCAP1SULT1A4AIDANPEPPSARPC5TIMP1STAB1MRC1RPS4XSPCS2ATE1KATNA1WNK1TXNDC5SUB1CHMP4BABI3BPPTPREERGIC2FLOT2PI4K2ADAD1PPP1CCMPDU1FIBPFCGR2APAK2BZW1TSPAN14PTP4A1TXNDC12CASC4LRRC17GNASTRIP12

Paper: PMC8531449
